Paper: PMC8857234 (part 1 of 3)
Gene lists read by software from the paper's tables and supplementary files (Rummagene). Names were converted to human gene symbols, whatever the organism studied; row order is not kept.

Column: 41598_2022_6752_MOESM7_ESM.xlsx-alive_deceased-Unnamed_0
Caption: Six out of the 3**6**  Supplementary Table 6
Genes (70): TGFBR3, ZNF80, SYTL2, KLRB1, CCNB3, SAMD3, SLC30A4, THEMIS, MID2, ZSWIM5, MYBL1, KCNC3, PPAN, KIF21A, PDGFD, DTHD1, TNIP3, RORA, SH2D1A, TTC24, TARP, MRAS, CRTAM, ROPN1B, CCDC136, MS4A2, TTC16, PZP, ABCB1, GCSAML, NR3C2, ADGRD1, FCER1A, P2RY10, CDHR1, RNF207, WDR17, LGR6, GPR174, ZBED2, EXPH5, PTGER3, A2M, MCOLN2, CAMK2N1, CD8A, TBX21, ZNF578, ZNF683, HEG1, AGAP1, EOMES, HDC, IRAK1BP1, HEATR9, PHLDB2, ZNF827, AKAP12, PYHIN1, CPA3, CEP126, SLC4A4, ZNF703, PTCH1, KLRG1, NAP1L3, ZNF483, ZFP82, CD1C, CDKN1C

Column: 41598_2022_6752_MOESM7_ESM.xlsx-GSEA2-Unnamed_8
Caption: Six out of the 3**6**  Supplementary Table 6
Genes (6): CRTAM, CD1C, RORA, ABCB1, CD8A, MS4A2

Column: 41598_2022_6752_MOESM7_ESM.xlsx-GSEA2-Unnamed_10
Caption: Six out of the 3**6**  Supplementary Table 6
Genes (7): RORA, CD1C, EOMES, CRTAM, KLRG1, PTCH1, ZNF683

Column: 41598_2022_6752_MOESM7_ESM.xlsx-GSEA2-Unnamed_11
Caption: Six out of the 3**6**  Supplementary Table 6
Genes (5): ZNF683, EOMES, RORA, CD1C, KLRB1

Column: 41598_2022_6752_MOESM5_ESM.xlsx-significantly_regulated_genes-Gene
Caption: BCs were isolated from the 36 hospitalized Alpha patients and 13 hospitalized Alpha+E**4**  Supplementary Table 4
Genes (2309): HES1, HTRA4, IQGAP3, SMIM29, SIGLEC5, CTSA, SETD6, TET1, ZNF496, SGCB, LMLN, CD24, LARGE1, CCDC78, BATF, SEMA4F, ADGRA3, HYKK, GALK1, CHRFAM7A, NUB1, NCAPH2, PYCR1, NCF1, HGH1, TXNDC2, ANXA5, CSRP2, ZNF319, STOX2, GLDN, FCGR2C, MRM1, BACH1, IGF2BP3, CYB5R2, SLC1A2, TJP3, SOCS1, TMEM119, H4C4, C17orf58, PLIN3, MS4A3, CCDC71L, LRRN1, HELZ2, CHMP5, ZFP3, PLSCR2, CC2D2A, APBB1, C22orf15, CLDN11, INO80B, TMEM121B, SLC7A6, KLRC3, ADD2, SRGAP3, MPP3, MYL12A, CLIC4, ERVH48-1, CPEB4, KLHL2, MXRA8, CLEC1B, KLF10, ASPRV1, FUT7, SLC29A2, CENPM, CUX2, BEX5, VPS9D1, TMEM62, ZFYVE9, C21orf140, ZNF571, RHBDL1, ZNF684, PIK3AP1, CACNA1E, SCAI, OBSCN, ROPN1B, SMCHD1, AK8, POC1A, IL1R2, BAG1, DZIP3, TAS2R5, OVOL1, DEFA4, SEMA3B, FFAR2, RIT1, SELENOP, ZNF239, FNTB, BICDL1, PTPDC1, ZSCAN22, POU5F1, GGT5, FGFR4, ABCB4, GRPEL1, SPTA1, OSCAR, YOD1, RAD51AP1, TLE2, SHE, CEBPB, IGF1, MAP9, DOCK9, ZNF283, ZNF420, NFE2, CTRL, ISG15, ANXA10, FLNB, SH2D1A, H2BC18, OLAH, KIF2C, FAM174C, ADORA3, EIF2AK2, MAP2K6, TNFSF10, IRF7, FBL, DYRK2, COL1A1, SAMD15, CLTCL1, AZU1, OLFM4, BTBD18, MEIKIN, ADAR, KCNK10, IL15RA, USP18, TIMP3, LDLR, E2F1, UBE2D1, SYNPO, DNAAF10, RNF217, RGS16, ZNF563, EXPH5, EPAS1, TESPA1, UBASH3A, LIF, VSIG10L, ZNF880, ARL10, COXFA4L3, CXCR5, ZNF181, CREG1, BLVRB, SKA1, AMIGO1, PPP1R9A, CARMIL1, NPTXR, EGF, IL11RA, PTGDR2, HMOX1, SESN2, CPEB2, SH2D1B, DZIP1L, AK4, TIFA, DBNDD1, IFI27, PRKG2, PARP12, CORO2A, CYYR1, BTN1A1, RTP4, IL18R1, KIF20A, FMNL3, CHMP7, SLC35E4, CHRM4, CHGA, GK3, GPR143, RDM1, CYP7A1, ATP8B4, NAT8, PTP4A1, BCAS4, HMMR, LVRN, MSRB1, TCN1, GCA, ADAM23, AK5, IL18RAP, PFKFB3, SAMD9L, CLEC2B, GCNT4, GPRC5B, CA6, RPL7, GRN, ZWINT, WNT16, IL15, ITIH3, NECTIN2, MMP8, ITM2A, TXNRD3, SAP30, ERLIN1, RAP1GAP, HSF2BP, CEACAM6, ORC1, SPAG16, CORIN, NMNAT2, GALNT4, KLF5, TLR2, PTX3, LCMT2, MYOF, MSANTD2, C12orf42, ZNF229, AGFG1, RGSL1, DHRS3, SCN3A, FAM186B, TLR5, PEX11A, MCM4, SERPINA9, MX2, ZNF286A, RAB40B, RIOX2, OSGIN1, GPR171, ALDH4A1, CXCR6, KLHL15, FAM229B, ZNF419, DNAH3, PLEKHG4, TMEM255A, WDR89, GNA15, PER1, FAM89A, CDCA2, DYNLT5, PRR16, GPA33, SIGLEC1, IFI35, C8orf88, JMJD6, CD59, PREPL, TGM2, IFITM2, GPER1, CDKN1A, ZNF391, CCDC150, ASPH, NIBAN3, LGSN, LDLRAD3, PLEKHH3, CCDC66, FOXC1, AMZ1, KANK2, SH2D3A, KLF6, CD5, ALDH3B1, ATM, ZBTB4, YAE1, CTSG, FCRL2, SERINC2, ALDH5A1, PML, ZNF230, SPINK8, NACAD, PMEPA1, BATF3, SLC30A1, AGRN, CNGB3, PLAC8, ZNF721, TRIM22, RAB39A, PIH1D2, MMP9, ZNF772, LILRB5, ALPK1, STRC, ZNF354C, NELL2, STOM, LIPT2, PGBD2, DMC1, ZNF225, RNF122, NEIL3, SLC4A9, TACSTD2, EBF1, PRG2, MSRB2, ZC3HAV1, TOP2A, ZNF343, ZNF10, TYMS, LAX1, SCN5A, H4C8, OTUD1, DHX58, PIM1, NCR3, ST6GAL1, PI4K2B, ZSCAN12, APOBEC3A, OTOF, P2RY10, ZNF418, ALDH7A1, CD79B, CFAP210, ICA1, PF4, ADAP2, PLSCR4, DENND2D, APOA2, CDC25A, FRRS1, IRS2, NAPSA, SERPINI2, GPR17, ZNF2, ZNF33B, TRIM25, IFI30, CLEC4D, MKRN3, MTERF4, LPL, CDCA8, ARK2N, SRGAP2, DMRTC2, CXCL8, BCAT1, CENPN, S100A9, SERPINA11, PKD2L1, CCR7, KLF8, KRT72, TMEM8B, IRAK3, RPH3A, WDFY1, COQ10B, CKS2, ADAMTS1, MCL1, DRC7, CXCL11, TRIM38, MAB21L3, SCAND1, IFI16, MAPK6, ZDBF2, TMEM123, ADM, TTYH3, IFIH1, FUT4, NSG1, HLA-C, UBE2L6, ZNF578, TICAM1, CCL4, SCD, TMEM217, CCNA2, LGALS9, HFE, F12, TSEN34, H3-5, ZNF302, VPREB3, CDCA5, ANKRD9, TAP1, ZNF394, XCL1, HMGB2, SH3GLB1, SLC12A8, CR1L, ANO5, TENT5A, BLOC1S2, CETN3, THEMIS, LCN2, SORCS2, ETV7, PAPLN, TMEM86A, C10orf105, ZNF883, H2BC12, CD177, ZNF69, NEXMIF, TMIGD3, FAM171A1, ADAM9, NAIP, TMEM263, LGALS3, GCH1, NEXN, MOV10, RRM2, ZNF514, XRN1, LCK, SLC3A2, SERPINB10, HEATR9, MRPL28, EPHA4, LRIT3, ZNF382, TCL1A, DRC1, PKIB, ZNF567, ZNF544, PTGER2, KIF5C, TP53I3, KIF15, PKMYT1, GCNT2, KCNK5, RIN2, CHST13, FBXO43, AKR1E2, SERPINE1, GGH, MCF2L, FBXL5, ZNF790, ZIK1, RMI2, SPRY2, TMIE, RUMY3, EXO1, SPATS2L, CACNA1C, ZNF860, RNASE4, MASTL, RASSF6, DDX60, PIP, JAKMIP2, ITPRIPL1, VNN1, FHL3, MXD3, RABL2A, SPIN2B, DNAH17, UBE2S, KIF14, NLRP3, BLVRA, TRMT5, CENPW, RAB33B, DNM1, ZNF891, AZI2, STAB2, CEP55, CMPK2, LILRA3, S100A12, DBP, KLRG1, PTH2R, EMILIN2, ARHGEF9, MTSS2, DDN, MGAM2, CTSD, ABCD2, TNK2, ZNF572, FSIP2, GABRR2, SLC25A37, WNK3, RP2, GYG1, AXL, HSF5, AP1M2, PAX5, MERTK, GADD45A, PTGDS, CKAP2L, CARD19, KIF5A, ZFP62, FXYD6, ZCCHC12, PNPLA1, CASP1, CAMK2N1, AKAP6, PTGDR, SLC25A23, ARMCX2, TSEN2, CD72, PHF11, ZFP14, MPO, MAOA, LILRA5, FBXO6, PGLYRP4, GOLGA7B, FAM110B, SEPTIN4, FOXO3, KCNMA1, SAPCD2, COL8A2, CAV1, ZNF792, PPP1R3E, ARSK, RNF175, HHLA2, MS4A4A, TMEM150B, SPAG5, LTK, CLEC11A, BOK, NUSAP1, NT5C3A, PM20D1, AFF2, ALOX15B, PCDH9, ALDH1A2, GRB10, DGKA, ANXA1, PTGS2, RPS23, CIT, TASL, GNRHR, LYL1, COL19A1, GMPR, ASGR2, GARIN1B, CTNNAL1, THEM4, LILRA6, CA12, C4orf36, MN1, ZNF829, GTPBP1, GSN, C1QA, TEAD2, TTLL2, FAM209B, ZNF549, SACS, ZNF675, UNC93B1, CALML6, ZNF573, GADD45B, BAK1, RAD54B, FBXL16, FLVCR2, STK3, HLA-DOA, GPRC5C, MAFG, TNFSF13B, ZNF737, SERPINF1, TRIP13, RAB13, VSIR, SATB2, A3GALT2, AHSP, SDSL, RIPK3, PARP14, PARP9, TNFAIP3, C14orf132, GSPT2, CD96, DDO, TCN2, MILR1, USP13, ZBTB46, PGS1, CFB, TBX21, SLC38A11, FAHD2B, TMC3, PCDH1, CD6, FAM86B1, SHROOM4, AHR, APOL6, CDON, UPP1, NSG2, FAM241B, PLEKHG5, EPSTI1, PEAR1, USP51, ZNF470, DSCC1, DHRS9, SPHK1, BPHL, TRIM6, ALOX12B, TOR1B, LIFR, ZNF540, BACE2, SHCBP1, ALKBH2, ZNF138, CRB2, AREG, TRPM4, SLC5A9, ZNF260, KANK1, HSD17B8, FAM174B, CD19, GPR63, H1-0, MZB1, ATP8A2, CMTM5, SAMD9, LCN10, RIGI, LY96, PLAT, SIGLEC14, FNDC8, MEX3A, NUP210L, HSPA6, RASA4, RPS4X, DSC2, GSTO1, LMO2, DTX3L, JUP, CCDC30, BNIP5, GALNT12, RNF10, TRIB1, ATF3, TOM1, GSDMD, WDCP, ZNF687, EPCIP, CAMP, PLXDC1, VSIG1, FAM124A, TPPP, C1GALT1, LGALS3BP, ZNF157, CEACAM1, EPHX2, RELB, ZSCAN31, ZNF135, HTR2B, FBXO15, ZNF287, ARMC9, DYSF, FBLN5, DNASE1L3, THEM5, IQCK, CNGA4, DLL4, C4BPB, PLSCR1, EPB41L5, FAR2, ITK, FKBP5, ARID5A, DEPDC1B, S100A11, TUBB6, ABCA13, SLC15A4, FOXI1, GZMK, PHYHD1, RAB9B, ADAMTSL5, TNK1, SPON1, DUOX1, BATF2, KIAA1958, GOLGA8K, JCAD, SH3PXD2B, KLHL32, ZBTB43, SNX22, MT1X, LEF1, ST8SIA1, HP, FAM20A, MSH2, TFEC, CD1C, MORN3, SERPING1, TMEM170B, ARL4A, CEBPD, TNNT1, PRKCG, OAS1, ADAMTS4, LDLRAP1, TAS2R4, MYL9, ZNF582, PDE4C, COL4A2, MPP2, SP100, LRMDA, HPD, ZNF439, ISG20, ZNF780B, RAB20, CDT1, PARS2, INCA1, EYS, RETN, NR1H2, BST2, GPR15, H3C4, AEBP1, MAL, FGF13, COX5B, ZNF253, UNC45B, GADD45G, ZNF681, FCGBP, SIGLEC6, LMO7, SUCNR1, SEMA6C, NRCAM, ZNF626, KIF23, IFNLR1, ZNF202, C1QTNF7, GPRIN1, ANKEF1, LIN7A, PXMP4, RUMY2, MYBL1, PTCH1, RGCC, ZNF234, JUNB, SPEG, C5, PTGR1, SLC2A5, FANK1, ATP6V0C, ZBTB16, DYNC2H1, CNKSR2, USP25, STX1A, CDC42BPA, HCFC1R1, CDKN3, CYSLTR1, MBOAT2, SLC9B1, IER3, NRN1, PIGL, RIPOR3, LGR4, VN1R1, LYPD4, MKI67, SLC28A3, LOC728743, TNFRSF13C, CCNI2, AGMAT, CRISP3, ZNF680, CES1, OPLAH, MAPK8IP2, TMEM67, OLFML2B, PRPF40B, OLFM2, KBTBD6, RNF135, KCNJ2, PLK1, TLR7, LMOD2, RBFOX2, DGCR6, SMOX, MORC4, CD3G, AASS, LOXHD1, PLEKHH2, GPR27, CD14, FABP5, DDIT3, EXOC3L1, ITPRIP, ELF1, ZNF471, FADS2, C2orf66, GTSE1, PXT1, SNED1, CCDC102B, DTX1, MAP1LC3B, STIL, ATP1B2, SDC3, GALNT14, NTNG2, ZNF396, RAB1A, MYLIP, DHDH, IFI44L, SIRT4, USP44, SELL, NUAK2, CBX6, SERTAD1, JAK2, FAM81A, RUFY4, REC8, HOOK1, ZNF354B, SHFL, LTF, ARL8A, EEF1A1, TOM1L1, HMGB3, COBLL1, CAPN13, ICAM1, CARF, CD8B, TTC24, CAVIN1, UPK3B, SQOR, TMEM177, SMIM3, NDRG2, IRAK1BP1, BIK, AHI1, LHFPL2, CSRNP1, PBK, THNSL1, ALAS1, PACSIN1, TAMALIN, SCRG1, ZNF91, NMI, LDHB, CKAP4, CNGB1, RBMS3, DIP2C, PHOSPHO2, ZNF585B, FCRLA, AP5B1, TNNT3, OPRL1, IRF5, NECAB1, RCAN3, GATM, WFDC12, ZNF568, PNPT1, ZNF438, DDX60L, TRAFD1, TTC7B, CXCL2, GINS2, RNASE3, MICU3, SEC61B, NEK2, CYSLTR2, ABCA1, PJVK, CD200, KPTN, HTRA1, CDC25B, SOFU1, FAM8A1, FMN1, SLC66A1, KCNE1, UMPS, FAM161A, CCNP, KCND1, CYP1B1, IL10, ZNF281, ACSM3, PLXNB3, ZNF502, ST3GAL2, S1PR1, GPRASP1, CLEC4G, INSL3, TNFRSF25, CLEC18A, NIBAN2, NR1I3, MND1, TARM1, ZYX, MGLL, CELA2A, RHBDF2, RCVRN, MACIR, ZNF575, KIFC1, ITGA6, KLRB1, ORC6, ZNF414, LOXL4, MUC4, ANXA3, ETS2, ROBO1, NIPSNAP3B, APBA2, BTLA, SLITRK4, CPEB3, PAQR8, BACH2, MS4A1, VASN, PTGFR, PKIA, CD163, TIMM10, GDF15, ACOT9, CD274, MAPK14, DLGAP5, GPR3, STAC, ACOX2, STAT2, GPR84, CITED4, H1-10, XK, GASK1B, MTA3, IHO1, TKTL2, PHF21A, FCRL3, TNFSF15, BCL9L, TAFA2, PTPRU, MID1IP1, ABTB2, GLIPR1L2, IFIT1B, DRAP1, SLC4A10, EXOC6, SEC14L2, JRKL, SFN, C10orf143, E2F5, ST14, SCARB2, IL7R, UBTD1, SFXN2, MAP2K3, ABLIM3, ANK3, NT5E, CCT6B, MTARC1, LMNB1, DNAAF1, FAM151B, LTBP3, OIT3, YPEL4, SGK3, CCNB1, H2BC17, ADM2, CDHR3, TRIM32, ABCB1, BEX1, APOBR, PHC1, TLCD4, LGALSL, CDKN1C, STMN3, OR13A1, HOXB2, CD3E, COL4A3, PHACTR2, TIGIT, SUSD4, PRDM5, CDC20, GMNN, ACVR2B, OAZ1, TYROBP, HERC5, PRAG1, AGAP9, TC2N, PGLYRP1, SARDH, FOXN2, PATL1, SLC9A7, TUFT1, SEMA4G, CD300E, TRPV4, C5orf63, CDHR1, WARS1, APOL1, PAQR4, PLAU, CYP2E1, ACSL1, BRCA2, SPINK4, ARG1, CACHD1, TTK, KCNE5, HPCAL4, H2AC8, ZNF550, TPTEP2-CSNK1E, HROB, ZNF665, SH3YL1, PPP1R3F, PDE1B, SBNO2, RPA4, WNT10A, CDKN2D, BBS5, PGAP1, KDF1, ITPK1, TMEM204, ARHGEF37, GTPBP2, SIT1, STAB1, COL18A1, GP9, TSNAXIP1, AFG2B, TPX2, CDC42EP4, ZNF23, PELI1, TMT1B, COX8A, MCM2, ROMO1, EPCAM, KIF4A, EPHB1, CYP26A1, TNS1, IFIT5, DEPDC1, HTR6, RORC, RALB, HORMAD1, FAT4, BLK, RND2, ZNF600, GDF11, P2RX5, NAV3, ZBP1, GAPDH, C1QB, IL27, PLEKHB1, CRTAM, USP53, TCF7, TTC28, VAMP5, UGCG, RLN2, CCDC17, CD2, C19orf38, SIRPG, CALHM6, BMAL2, JPT1, PRRG1, IL18, ZFP82, FCN1, TMOD4, SPAG8, ZNF257, CTSF, EDN1, ZNF594, M1AP, CYP4F2, ANKRD33B, BRI3, CASP5, MYD88, OAS3, CHIT1, ZNF84, AP3B2, P2RY1, MCTP1, SLPI, RTKN, TAS2R40, SMAD1, SDR42E1, TRIM5, EEF1B2, HPGD, TCTN2, ZNF527, DOCK4, FZD5, ZNF90, MYL4, ZNF74, C20orf173, LRRC36, ZNF813, TSHZ1, C1orf226, GAL3ST4, LACTB, CIRSR, FCMR, TRIM47, BUB1, TYMP, HSPA1B, SQLE, AGPAT5, SDK2, METAP1D, MATCAP1, TCEA3, HABP4, KIF11, CKMT2, NRIP3, ZNF324B, ZCCHC18, PCLAF, RNF13, ZNF786, FBXO39, TMEM42, ALOX5, TYSND1, IFIT2, ANKRD46, CD68, ACADSB, IMMP2L, PRKD2, TNFAIP6, SALL2, IFITM1, TNFRSF4, PLK4, OASL, CARD16, HBD, SLC27A3, GCSAM, CEACAM8, ADAMTS2, PLEKHN1, TRABD2A, KLHL3, TRAT1, SLC16A10, SRBD1, RFPL2, LPO, PDLIM4, TNFRSF17, LMF1, PHLDA1, INSL6, DDAH2, ZNF823, GNG5, HLX, CBY1, CSGALNACT2, NOC3L, TFF3, INKA1, PAIP2B, PCOLCE2, N4BP3, ZNG1F, JAM2, NFKBIA, HASPIN, TTC21A, VSTM1, ALPK3, RAPGEF3, GPR141, RSPH9, SAMD4A, RHEX, KLHDC8B, CNIH4, FANCA, SNPH, NMT2, BPI, MUC19, TTC12, LRFN3, CLEC4E, WNT7A, ZNF311, LILRB4, FBLN7, TMEM45A, GRAMD1B, C4orf33, E2F8, ZDHHC12, ALDH1L2, SLIT1, ADAMTSL4, SPARCL1, DPP4, AQP7, ZNF773, OLR1, NDUFB6, IFITM3, ECHDC3, IGIP, GSTM3, RILPL2, NOCT, KCNQ4, CDHR4, ACOXL, COL6A1, RIPK2, ZNF528, NADK, CTRC, PCNA, MORN4, RBCK1, NDRG4, SERPINB2, RPL4, KIF18B, MCOLN3, ZNF570, ARRDC4, CXADR, KLRC4, LBH, NCOA7, LRRC3, PAQR6, LARGE2, CMC2, ZNF416, PRKACB, CENPK, TRIM61, RDH12, CDC6, VEPH1, RGPD1, SDF2L1, RHPN2, COLGALT2, CUEDC1, ENPP5, LONRF3, EEF1G, DAAM2, NME8, SCART1, PSTPIP2, PFKFB4, B3GALT2, MT1F, FBN1, HTRA3, C2orf81, MAGEE1, FSTL3, C4BPA, CHRNA2, COQ10A, C5orf47, PNP, ATP8B2, CD28, DMD, SMIM10, PRRT4, CARD6, DOK3, NCAPG, GPM6A, CIART, FHOD3, IRAK2, APOBEC3B, UBAP1L, COL23A1, SLC22A23, OSBPL10, THBS1, CNR1, TK1, KRT73, ZNF610, IGLL5, GAS2L3, PIWIL4, PHC2, ZNF696, GPR87, ITGA9, INHBB, TGFB3, ZNF80, ZNF658, PRDM11, CACNA2D3, CHPT1, ZNF491, AHNAK2, FOSL1, CDHR5, TRPC1, ZNF543, OOSP1, SPC25, ADGRG6, SHISAL2A, KLKB1, ZCCHC2, GOLGA8A, PGD, WASF1, PPT2, LGALS1, STOML1, RASA4B, CLEC12A, RASSF8, DNASE2, TOR1A, DNAH10, SPTLC2, PTEN, SKAP1, SYT17, CFAP58, AP3S1, MPZ, CST7, DENND11, ATOH8, CENPF, IER5, SNX10, PRUNE2, FHIT, ADAMTS10, RPS6, CATSPER2, PTPRK, ZNF662, TFEB, BCL6, NFKBIE, ZNF345, CFD, TMEM140, CXCL10, GCM1, ANKRD34B, ZMYM3, XAF1, FAM167A, TXN, BCL2A1, TFAP4, SIPA1L2, ANKRD18A, RPGRIP1L, ZNF17, MAN1C1, CSF1, CEP126, MUC1, CRISPLD2, GJA4, MMP25, OPRM1, TRIM21, FERMT3, TIMP1, ZNF667, SORCS3, AKIRIN2, OXNAD1, EPHB2, CELA1, ACVRL1, TG, ZC3H12A, SLC4A3, FCER1A, CENPE, S100A8, SMARCD3, TDRD7, BEAN1, NLE1, GOLGA6C, SMCO4, CHRNB2, ZNF30, SPI1, ARL6, CLU, SMAD9, PNPLA7, CAND2, DDR1, PTPN4, CYSTM1, CCRL2, TRO, COL11A2, PRKCE, GJD3, PHF13, HKDC1, ZNF599, GBP6, BUB1B, E2F7, FCGR3B, H1-2, B3GNT5, XCL2, SERPINH1, LIMA1, C8orf76, CDCA3, NDC80, CHMP2B, TBC1D9, DRAM1, SRGAP2B, CD163L1, MSRB3, FGF9, CHI3L2, STXBP1, ZNF208, CD200R1, MCAM, HK3, ZNF117, ZFP30, NSUN7, COL17A1, SLC22A17, ZNF831, DRC8, TMEM144, HMGN2, VSIG10, IFITM10, PLP2, ERICH3, MARCKS, CNP, ZNF525, PLPP3, CLSPN, SCN3B, ZNF677, PRRG2, ZNF485, GRAP, PLIN5, SPRY1, CLEC12B, LIX1, PARP11, SHISA5, HDAC4, DISC1, ATP6V0E1, MROH6, CAPN14, FAM3B, CD79A, DNAJB13, DCHS1, ZNF749, SMPDL3A, MYO5B, PROX2, USB1, CCDC152, ZNF793, CLIC5, PPL, SLC4A11, GIMAP7, DSC1, HSPA4L, BEND7, FGD4, STX11, CDC42EP3, GPX1, NCAPH, SLC67A1, LAMP3, OR52B4, SMKR1, AGPAT2, SH3PXD2A, RBM7, INPP4B, KLHDC1, HAVCR1, RPS17, CA11, ZNF566, C3orf70, TXK, BCL3, EAF1, HERC6, ZFP37, LY6E, ACO1, GPR18, HBEGF, CD3D, PLBD1, FITM2, SLC7A8, KCNH8, EDAR, ZFAND2A, GALM, XKRX, P4HA2, CDK1, SECTM1, ZNF132, TRAF5, PLCD3, DDX31, CD300C, MOSMO, MDK, CFAP54, HIF1A, TRPV5, SCUBE2, ANXA4, ZNF548, BAMBI, CLEC5A, IFT56, ASF1A, F5, SFRP1, SMTNL1, STX10, APEX1, PASK, NCALD, TSC22D3, KLF11, RAP2C, PDE7B, RNF213, GRINA, FAM50B, MYB, MAOB, MTHFD2, CIMAP1B, CAMK4, EPHA1, AIM2, IL1RN, IFIT3, FAM20C, FLT3, CORO2B, NLGN2, TCTN1, STAR, KANTR, C2, TCF7L2, TRAF1, MKRN2OS, ZNF19, CEP70, CNR2, ZNF547, COL5A3, TSPO, SNAI1, ADAM22, RNASE1, HMCN1, STAT1, ITGA7, GIMAP1, NAMPT, NTSR1, HNRNPLL, PRMT2IP, TBC1D2, SDC4, SPC24, SMIM24, TNFRSF12A, SLCO4A1, LAPTM4A, AFF3, HEMK2, CDKL2, SPATC1, NOS3, ZNF682, IL4I1, PIM3, ACSL6, FKBP9, ITGA2B, RAD51, SEMA4C, TDRD9, ZFP2, NOXRED1, PARP10, JCHAIN, ZNF141, GLMP, ESRP2, FBLN2, MEF2A, SLC22A16, RRAGD, CCIN, RNASE2, CENPU, ZNF248, CIB3, INHBA, POU6F1, ACER1, CBR3, ZBTB12, MARCHF9, FCGR1A, GNB4, TRIM69, ZDHHC19, ZNF607, MEDAG, RAB32, UBQLNL, GBP1, GPBAR1, KIAA0319, BCL7A, FITM1, CNTLN, C3AR1, OAS2, NEK5, AXIN2, LY9, TBC1D4, RELT, TRMT13, SLC1A3, SLC68A1, TMEM70, TTC9, JDP2, NOD2, NHSL1, P3H4, P2RX1, LRRN3, CAPG, MYO10, IFI6, TMEM132D, SLC26A8, CRISP2, ZNF285, IFI44, IGSF22, NLRC3, ENTPD3, SLFN12, ENO2, CYP3A4, SERTAD3, AMHR2, ERG, NR4A3, CCDC85B, MYBL2, SLC27A2, NFASC, NOL3, AMOT, MMP11, ZNF232, ZNF175, B3GNT8, FFAR3, SOAT2, CCNL1, TMEM60, FLT3LG, GPD2, CMTR1, MYO7A, PLEKHO2, REM2, SMIM10L2A, STRBP, ROPN1L, BST1, CCL2, MT1E, NFIL3, ADCY4, RADX, MPI, PIWIL2, DIAPH3, NT5DC2, SLC22A15, RPL22, RNF138, FNDC3B, ABCC2, TOMM40L, FRMD3, FCER1G, LILRB1, NXN, PFKFB2, RRAS, CCND3, HSH2D, NCOA5, TMEM158, MAPDA, FAM184A, FCRL6, CD63, ZNF480, ZNF347, LSMEM2, ATG4D, CR2, BCL2L15, S1PR3, GAS2L1, RGS19, CNEP1R1, COL7A1, GPR174, ZNF205, WDR62, CHIC2, B4GALT5, MYLK3, OSGEPL1, CD9, MCEMP1, ABLIM1, CLDN9, SLC16A3, NR3C2, NOS1AP, EML5, GLRX, ELL2, SPIB, GPM6B, GBP3, ANKRD31, CASS4, ATG9B, TPST1, TOB1, BIRC5, ROBO3, DRAXIN, PLIN4, PTPRN2, INSC, DBN1, INAFM1, FCER2, DOCK1, CARNS1, TSHZ2, EXOSC4, PURA, OR52K2, SLC6A13, OR2B6, CNN3, BBC3, HSPG2, PTPN13, ODAD4, NUF2, LRWD1, INHBE, POLQ, RAB30, KCNK7, NAPA, ZNF85, NUP43, CCR6, BEND5, GJB5, CSTB, CCR1, MATN1, ZFP28, NBEA, RGL1, FAM110C, SLC22A4, CDC45, CTSL, EXOC3L2, QPCT, C1orf74, KCNA6, KLHDC7B, ATP6V0E2, PLCG1, MMP19, STARD9, RASGEF1B, CD160, ZNF415, KLF4, HSD3B7, SLC22A1, BCL11B, AURKB, NINJ1, TULP3, DTL, GSTO2, MAD2L1BP, SOX8, IL21R, PI16, GOLGA6L9, FUT2, TSPAN6, IGLON5, RNF144B, CC2D2B, ZNF154, SHISA4, CYP2B6, RSAD2, KEL, SYN2, PLEKHA1, FASLG, CLEC6A, MSR1, HJURP, TUB, RPS27, SLC7A5, ANLN, NXF3, ELOVL3, MELK, ABHD12B, CCNB2, HCN2, ZNF577, CHEK1, EOMES, EDNRB, ZNF546, CDC25C, IFIT1, EPPK1, SYBU, H1-4, DNAH6, DRC10, ABCD1, CDH5, ELOB, RASGRP1, LAP3, MYBPC3, ESPL1, ZNF683, MAP3K9, DDIT4, CNIH2, BSN, BICDL2, CMYA5, PLAG1, PLVAP, ZNF366, CDH1, MED12L, CELSR1, UPB1, IL11, MAFB, EEIG1, UBALD2, PATJ, CBS, RECK, ATP2C2, CD22, BANK1, KIRREL3, WDR31, FAM153A, IFI27L2, RASGEF1A, LOXL1, IGSF9B, SAMSN1, TLR10, FCRL1, USP54, LAT, ZDHHC15, PMEL, LRG1, UBE2J1, UBE2C, ARFGEF3, UNC5A, KNL1, LY6G6C, PDLIM7, SORT1, EMP1, TUBA1C, TSPAN13, CXCL3, PPP1R2B, SEPTIN1, TRIM71, ICAM5, SKA3, MCM10, MKS1, SLC66A2, MCTP2, KLF9, TMEM38A, UMODL1, TMEM252, PDCD1LG2, WDR54, ZNF608, SAT1, ANKRD22, TMCC2, LRFN4, H2AC6, OAZ3, CFAP43, DACH1, ZC3H12B, E2F2, H2BC5, STAC3, ZNF296, CYP2U1, TMEM255B, STON1, MRNIP, HESX1, H2AC13, TBC1D8, FOLR3, ZNF501, SLC30A4, ANKS6, DEPDC7, PRRG4, VEGFC, SOCS3, KCNN3, MT2A, CD38, ASAH2B, SLAMF6, CLP1, NPR2, DCLK2, CD40LG, ETS1, JAG1, CAPN5, EFHD2, IRF2BPL, ZNF705A, C17orf100, COL9A2, SERPINB1, PLXNA4, ZNF404, PHACTR1, POLR1E, LYSMD2, ZNF83, ZFR2, CACNA1H, TBKBP1, SCN2B, OR52K1, ACSS3, CDCA4, AANAT, SPEF2, S100A6, ZNF584, MARCO, NIPAL3, CCDC141, CCNA1, ALS2CL, FRMPD3, KDM4D, TMEM25, CACNA1A, ARHGAP23, PLD4, PDE4DIP, DCANP1, ADAMTS6, SLC51A, HPN, ASIC1, RIN1, ASPM, ZNF559, RASGRF2, TICRR, MID2, IL24, ITLN2, FMNL2, MX1, AGTRAP, ZNF541, ID3, LDOC1, NPAS2, MAP1LC3B2, GJB6, TREX1, PUS7, SAMD14, GEMIN5, HLA-DQA1, NPHP1, MAP3K6, BEGAIN, TMIGD2, SCN1B, ESCO2, MGST1, ARHGAP29, RIOK3, TROAP, NBN, ZNF853, SP110, WDR17, PGM5, TSHR, F3, TBK1, PLTP, LILRB2, MBLAC2, GINS1, ITGAM, C2orf15, EREG, SLC75A1, ALKBH4, DNAJC25

Column: 41598_2022_6752_MOESM6_ESM.xlsx-significantly_regulated_genes-Gene
Caption: being induced in the Alpha+E484K patients by at least two-fold (Fig. 3a; Supplementary Table **5**)  Supplementary Table 5
Genes (224): ZNF665, RGPD1, KLF10, TENT5A, FCRL5, XCR1, ARHGAP44, CDCA4, ZBED8, TAMALIN, DUSP4, QNG1, HBEGF, RND2, DGCR6, LCN2, CRISP2, ZNF347, VASN, CAV2, CAVIN1, E2F5, SLC29A1, SPIB, ZNF154, FLT1, GAS2L3, DMD, NXN, MRAS, THNSL2, STX1A, GJB4, HMCN1, CPNE5, PDCD1LG2, AMPH, LDHAL6A, CHRM4, BLK, KLHL15, MAP2, SH3D19, NRN1, INHBA, IL18R1, GPER1, CAMP, BHLHE40, FUT4, MT2A, OLAH, COXFA4L3, CRISP3, NRG1, TNFSF14, AICDA, CD72, ANKRD22, ACBD7, DEFA4, KL, PHLDA1, FCRLA, SOCS3, LPO, EREG, ABCA9, FKBP5, ZNF613, RGS1, INSC, ALOX15B, BTG3, HES1, PRPH2, PARS2, FCER1A, SASH1, SEMA6B, SLC28A3, LTF, ARHGEF4, ZNF786, CD83, ZNF594, RHEX, BTLA, TCL1A, BPI, CD19, OLFM4, CD200, CTSG, TUBB6, TKTL2, GPT2, SPRY1, PLAU, C4BPA, DUSP2, NRIP3, ZNF610, PHF13, AVPI1, ZNF415, ARMCX2, PTGER3, NAB2, B3GNT7, TNFRSF4, CD24, GPR22, GBP6, ZNF322, CCT6B, DGKH, EMP1, ZNF229, APOL4, TEAD2, TKTL1, DUSP8, NECTIN4, FZD2, CYP19A1, ZNF616, FAM177B, STAP1, SH2D4A, SLC2A5, MAFB, TEDDM1, SOBP, F3, STUM, FBN1, SPNS3, COL17A1, BMX, COL4A3, XKRX, DZIP1L, PIM3, RNASE1, CHIT1, CELSR1, ZNF28, CETN3, SAXO5, STARD13, AREG, NR4A3, CLCF1, RGCC, SIK1, PYCR3, HOMEZ, IL4I1, ZNF737, DHRS9, CD163L1, TMCC2, GADD45B, CDKN1C, H3C6, LCN10, ZNF234, CLVS1, PI4K2A, ZNF486, GLI1, TNFRSF12A, ZNF181, SESN2, ZNF2, KLF11, WNT16, NR4A1, GADD45G, CR2, FCRL2, RASGRF1, LRRN1, MS4A3, ZNF501, ZNF470, CLEC11A, MT1X, WNT5B, PCDH9, SLC1A3, TNF, ABCB4, NUP210L, ABCA6, ANKRD18A, H2AC13, ADAT3, IER5, AMPD2, ZNF221, PIERCE2, MYO5B, PGM5, PCOLCE2, JRKL, RNASE3, PTGES, ZNF404, ZNF860, ENTPD3, ZNF471, ZNF703, SKOR1, VSIG4, VN1R1, RHPN2, MPO, FCRL1, LIPM, MT1F, SRGAP1, LMOD2
